Source: Rummagene, which extracts columns of genes from supplementary tables. Genes are given as human symbols even where the study used another organism, and not in the table's order.

Genes (21): EIF3A, YTHDC1, RBM15B, IGF2BP1, ALKBH5, VIRMA, FTO, YTHDF3, ZC3H13, HNRNPC, YTHDF2, IGF2BP3, METTL14, YTHDF1, YTHDC2, IGF2BP2, RBM15, CBLL1, METTL3, WTAP, HNRNPA2B1
Column: DataSheet_2.xlsx-Table_S2-Table_S2_Expression_median_value_in_four_cancer_stages
Caption: retained. The details of all collected datasets used in this study were summarized in **Table S1**  Click here for additional data file

Genes (20): IGF2BP1, YTHDC2, EIF3A, RBM15B, IGF2BP2, ZC3H13, FTO, YTHDF2, YTHDF1, WTAP, HNRNPA2B1, HNRNPC, IGF2BP3, VIRMA, CBLL1, METTL14, RBM15, ALKBH5, YTHDC1, YTHDF3
Column: DataSheet_2.xlsx-Table_S3-Table_S3_Pan-cancer_miRNA-gene_regulatory_pairs_with_negative_correlation
Caption: retained. The details of all collected datasets used in this study were summarized in **Table S1**  Click here for additional data file

Genes (9): IGF2BP3, YTHDF1, IGF2BP1, EIF3A, FTO, ALKBH5, METTL14, HNRNPA2B1, HNRNPC
Column: DataSheet_2.xlsx-Table_S4-Unnamed_1
Caption: retained. The details of all collected datasets used in this study were summarized in **Table S1**  Click here for additional data file

Genes (13): HNRNPA2B1, CBLL1, RBM15B, EIF3A, RBM15, IGF2BP3, VIRMA, METTL14, YTHDF2, YTHDC2, IGF2BP2, WTAP, YTHDC1
Column: DataSheet_2.xlsx-Table_S5-Table_S5_Pan-cancer_DMP-gene_regulatory_pairs_with_negative_correlation
Caption: retained. The details of all collected datasets used in this study were summarized in **Table S1**  Click here for additional data file

Genes (6): IGF2BP2, YTHDF2, WTAP, IGF2BP3, METTL14, HNRNPA2B1
Column: DataSheet_2.xlsx-Table_S6-Unnamed_1
Caption: retained. The details of all collected datasets used in this study were summarized in **Table S1**  Click here for additional data file

Genes (11): METTL14, CBLL1, RBM15, FTO, METTL3, YTHDF3, IGF2BP3, YTHDC1, VIRMA, ZC3H13, EIF3A
Column: DataSheet_2.xlsx-Table_S7-Table_S7_Correlation_between_m6A_regulators_expression_and_28_immune_cell_infiltration_scores_in_KIRC
Caption: retained. The details of all collected datasets used in this study were summarized in **Table S1**  Click here for additional data file

Paper: PMC7946859
